Paper: PMC9901304
Source: Rummagene, which extracts columns of genes from supplementary tables. Genes are given as human symbols even where the study used another organism, and not in the table's order.

Column: peerj-11-14786-s001.docx-2-UCSC_RefGene_Name
Caption: total number of available samples, balanced between the Lifestyle Advice and Standard Care groups (**Table S1**)  Supplementary Material  Click here for additional data file
Genes (21): ZNF69 HAX1 ZPBP2 RFTN1 LRIF1 RNASEH2C SHANK3 GPX1 PRRT4 ERC1 TFDP1 AP2B1 NAB1 YWHAQ ARID1B RIOK3 SCIN KRT77 AMDHD2 CSNK2A1 FOXN3
